Paper: PMC13727455
Source: Rummagene, which extracts columns of genes from supplementary tables. Genes are given as human symbols even where the study used another organism, and not in the table's order.

Column: SupplementaryFile1.docx-2-Genes
Genes (112): ACOD1 ACSL1 ACSL4 ADH1C AQP9 BCL2A1 BEST4 C5AR1 CCDC3 CCL2 CCL4 CCL8 CCN1 CEMIP CHI3L1 CHP2 CLEC4D CLEC4E COL12A1 COL8A1 CSF3 CXCL10 CXCL11 CXCL5 CXCL6 CXCL8 CXCR1 CXCR2 CYP24A1 CYP26B1 FAP FCGR2A FCN1 FFAR2 FGF2 FPR1 FPR2 G0S2 GAS1 GBP5 GLT1D1 GPR84 GUCA2A GUCA2B HCAR3 HK3 HSD11B1 HSD11B2 IFI44L IGFBP5 IL11 IL13RA2 IL18RAP IL1B IL24 IL6 IL7R INHBA KLK10 LILRA3 LILRB1 LILRB2 LILRB3 LY96 MCEMP1 MGAM MME MMP1 MMP10 MMP3 MNDA NCF2 NLRP3 NRCAM OLR1 OSM P2RY13 PDE4B PI15 PLAU PLEK PROK2 PTGFR PTGS2 PTHLH PTX3 RETNLB RGS1 S100A12 S100A8 S100A9 SAMSN1 SELE SELL SERPINB2 SERPINE1 SLC2A3 SPOCK1 SPP1 STC1 TAGAP TFPI2 THBS2 TLR1 TLR2 TLR8 TNC TNFAIP6 TNFRSF11B TREM1 VNN2 WNT5A

Column: SupplementaryFile1.docx-3-Gene
Genes (179): ABCA1 ACP5 ADAM9 ADAP2 ADGRE2 AIF1 ANXA5 AOAH APOC1 ARL4C ASAH1 ATOX1 BCL2A1 BLVRB BRI3 C1QA C1QB C1QC C1orf162 C1orf54 C3AR1 C5AR1 CALHM6 CAPG CCL3 CCL3L1 CCL4 CCL4L2 CCRL2 CD14 CD163 CD300A CD302 CD4 CD63 CD68 CD74 CD86 CHMP1B CLEC4A CLEC7A CPVL CREG1 CSF1R CSF2RA CST3 CSTA CSTB CTSB CTSC CTSD CTSL CTSS CTSZ CXCL16 CXCL2 CXCL3 CXCL8 CYBB DAPK1 EFHD2 EMILIN2 EPB41L3 FCER1G FCGR1A FCGR2A FCGR3A FCGRT FGL2 FPR3 FTH1 FTL FYB1 GK GLUL GNAQ GNS GPNMB GPR183 GPR34 GRN GSTO1 HBEGF HCK HLA-DMA HLA-DMB HLA-DPA1 HLA-DPB1 HLA-DQA1 HLA-DQB1 HLA-DRA HLA-DRB1 HNMT IER3 IFI30 IGSF6 IL13RA1 IL18BP INSIG1 ITGAX ITGB2 ITM2B JAML KYNU LAIR1 LAMP1 LGALS9 LGMN LILRB2 LILRB4 LIPA LITAF LRRC25 LST1 LYZ MAFB MMP12 MNDA MPEG1 MRC1 MS4A4A MS4A6A MS4A7 MSR1 NAMPT NINJ1 NPC2 NPL NR4A3 P2RY6 PILRA PLA2G7 PLAUR PLD3 PLEK PLIN2 PLSCR1 PLXDC2 PSAP PTPRE RAB20 RAB31 RAB7B RAC1 RASSF4 RBM47 RNASE6 RNF130 S100A11 SAMHD1 SAT1 SDC3 SDS SDSL SELENOP SERPINA1 SGK1 SH2B3 SIGLEC12 SIGLEC7 SIRPA SLAMF8 SLC8A1 SLCO2B1 SOD2 SPI1 STAB1 STAT1 TFRC TGFBI THBD TMSB10 TNFSF13B TREM2 TTYH3 TYMP TYROBP VSIG4 ZFYVE16

Column: SupplementaryFile1.docx-5-Target_genes
Genes (230): ABCC1 ABCG2 ACACA ACHE ACP3 ADH1C ADIPOQ ADRA1A ADRA1B ADRA1D ADRA2A ADRA2C ADRB1 ADRB2 AHR AHSA1 AKR1B1 AKR1C1 AKR1C3 AKT1 ALOX5 APOB APOD AR BACE1 BAD BAX BCL2 BCL2L1 BIRC5 CA2 CACNA2D1 CAMTA2 CASP3 CASP8 CASP9 CAT CAV1 CCL2 CCNA2 CCNB1 CCND1 CD40LG CDK1 CDK2 CDK4 CDK7 CDKN1A CES1 CHEK1 CHEK2 CHRM1 CHRM2 CHRM3 CHRM4 CHRM5 CHRNA2 CHUK CLDN4 COL1A1 COL3A1 CTRB1 CTSD CXCL10 CXCL11 CXCL2 CXCL8 CYCS CYP19A1 CYP1A1 CYP1A2 CYP1B1 CYP2C9 CYP3A4 DCAF5 DIO1 DPEP1 DPP4 DRD1 DRD5 DUOX2 E2F1 E2F2 EGF EGFR EGLN1 EIF6 ELK1 ERBB2 ERBB3 ESR1 ESR2 F3 F7 FABP5 FASLG FASN FOS FOSL1 FOSL2 FSD2 GABRA1 GJA1 GOT1 GRIA2 GSK3B GSR GSTM1 GSTM2 GSTP1 HAS2 HIF1A HK2 HMGCR HMOX1 HSD3B1 HSD3B2 HSF1 HSP90AA1 HSPA5 HSPB1 HTR3A ICAM1 IFNG IGF2 IGFBP3 IKBKB IL10 IL1A IL1B IL2RA IL4 IL6 INSR IRF1 KCNH2 KDR LDLR LTA4H MAOA MAOB MAP2 MAPK1 MAPK10 MAPK14 MAPK3 MAPK8 MCL1 MMP1 MMP2 MMP3 MMP9 MPO MTTP MYC NCF1 NCOA1 NCOA2 NFATC1 NFE2L2 NFKBIA NOS2 NOS3 NOX5 NPEPPS NQO1 NR1I2 NR1I3 NR3C2 ODC1 OLR1 OPRD1 OPRM1 PARP1 PCOLCE PDE10A PGR PKIA PLAT PLAU PLB1 PON1 POR PPARA PPARD PPARG PPP3CA PRKCA PRKCB PRKCD PRSS1 PSMD3 PTGER3 PTGS1 PTGS2 PYGM RAF1 RASA1 RASSF1 RB1 RELA RUNX1T1 RUNX2 RXRA RXRB SCN5A SELE SERPINE1 SLC2A4 SLC6A2 SLC6A3 SLC6A4 SLPI SOAT1 SOAT2 SOD1 SPP1 SREBF1 STAT1 STAT3 SULT1E1 TDRD7 TEP1 THBD TNF TOP1 TOP2A TP53 UGT1A1 VCAM1
